Paper: PMC6832578
Gene lists read by software from the paper's tables and supplementary files (Rummagene). Names were converted to human gene symbols, whatever the organism studied; row order is not kept.

Column: sensors-19-04385.nxml--Row
Caption: one ‘*’. Accordingly, it must not accept non-significant (NS) for the analysed sentence. Hence, **Table 2**  Significance levels obtained by the OLS model considering the analysed audiosPitch (F0)F1F2F3F4F5F6F7F8F9F10F11F12F13F14F15F16F17F18
Genes (11): F9, F12, F8, F7, F5, ATP5PF, F10, F2, MAMLD1, F3, F11
